Paper: PMC11546498
Source: Rummagene, which extracts columns of genes from supplementary tables. Genes are given as human symbols even where the study used another organism, and not in the table's order.

Column: 13062_2024_551_MOESM1_ESM.docx-0-C6orf132
Genes (37): ABCA10 ACADL ADRB3 ANG ANGPTL5 BPI CASP12 CCBE1 CEP126 CLSTN2 CMYA5 CPED1 EML5 FGF10 FOXP2 GCKR GRIP2 GSTM5 HLF KCTD8 KIF20A KRT8 LVRN MSLN NGF PRRT2 SIGLEC11 TBC1D4 TCEAL1 TOP2A TSPYL2 VIT VWC2 WFIKKN2 ZMAT1 ZNF483 ZNF540

Column: 13062_2024_551_MOESM1_ESM.docx-0-RGS19
Genes (37): ABRACL ASPRV1 CCDC68 CDK1 CEP55 CMTM7 CXADR DLG2 DPY19L2 FGF2 GSTM2 HS6ST2 KPNA2 KPNA5 KRT18 LHX9 MCC NAALAD2 NAV3 NEK2 NR1H4 PITPNM2 PLEKHH2 PTGS1 RNASE4 SACK1H SCN7A SERP2 SLC25A27 STAMBPL1 STARD9 SYTL4 TBX3 TPX2 TSPAN15 TXLNB ZWINT
